Gene lists read by software from the paper's tables and supplementary files (Rummagene). Names were converted to human gene symbols, whatever the organism studied; row order is not kept.

Genes (312): ALX3, ASCL1, ATF2, ATF3, ATF4, ATF7, ATOH7, BACH1, BARHL1, BARHL2, BARX1, BARX2, BATF, BATF3, BHLHE22, BSX, CDX1, CDX2, CDX4, CEBPA, CEBPB, CEBPD, CEBPE, CEBPG, CREB1, CREB3L4, CTCFL, CUX1, DBP, DLX1, DLX6, DMRTA1, DMRTA2, DMRTC2, DPRX, DRGX, DUX4, E2F6, E2F8, EHF, ELF2, EMX1, EMX2, EN1, EN2, ESR2, ESX1, ETS1, ETS2, ETV1, ETV3, ETV7, EVX1, EVX2, FEZF2, FIGLA, FLI1, FOS, FOSL1, FOSL2, FOXA1, FOXA2, FOXA3, FOXB1, FOXC1, FOXC2, FOXD1, FOXD2, FOXD3, FOXE1, FOXF2, FOXG1, FOXI1, FOXK1, FOXK2, FOXL1, FOXN3, FOXO4, FOXO6, FOXP1, FOXP2, FOXP3, FOXP4, FOXS1, GATA1, GATA2, GBX1, GBX2, GMEB2, GSC, GSC2, GSX1, GSX2, HAND2, HESX1, HIC2, HLF, HMBOX1, HNF1A, HNF1B, HOXA1, HOXA10, HOXA2, HOXA3, HOXA4, HOXA5, HOXA6, HOXA7, HOXA9, HOXB1, HOXB2, HOXB3, HOXB4, HOXB5, HOXB6, HOXB7, HOXB8, HOXC10, HOXC4, HOXC8, HOXD3, HOXD4, HOXD8, HOXD9, IKZF1, IKZF2, ISL2, ISX, JDP2, JUN, JUNB, JUND, KLF2, KLF3, KLF5, KLF6, LBX1, LBX2, LHX2, LHX5, LHX6, LHX9, LIN54, LMX1A, MEF2C, MEIS1, MEIS2, MEIS3, MEOX1, MEOX2, MGA, MIXL1, MNX1, MSANTD3, MSC, MSX1, MSX2, MXI1, MYB, MYF5, MYF6, MYOD1, MYOG, NEUROD1, NEUROG2, NFATC3, NFATC4, NFIA, NFIL3, NFIX, NHLH1, NKX2-3, NKX2-4, NKX2-8, NKX6-1, NKX6-2, NKX6-3, NOTO, NR1D1, NR1D2, NR1I3, NR2C1, NR2C2, NR2F1, NR3C1, NR3C2, NR4A2, NRL, OLIG2, OLIG3, ONECUT1, ONECUT2, ONECUT3, OSR1, OSR2, OTX1, OTX2, OVOL1, OVOL2, PAX4, PBX1, PDX1, PGR, PHOX2A, PITX1, PITX2, PITX3, PKNOX2, POU1F1, POU2F1, POU2F2, POU2F3, POU3F1, POU3F2, POU3F3, POU3F4, POU4F1, POU4F3, POU5F1, POU5F1B, POU6F1, POU6F2, PRDM1, PRRX1, PRRX2, RAX, RAX2, RBPJ, REST, RFX7, RHOXF1, RORB, RORC, RREB1, SATB1, SCRT1, SHOX, SMAD2, SNAI1, SNAI2, SNAI3, SOX10, SOX13, SOX14, SOX15, SOX18, SOX2, SOX4, SOX8, SOX9, SP4, SP5, SPDEF, SREBF1, SREBF2, SRY, STAT1, STAT3, TBP, TBR1, TBX2, TBX4, TBX5, TCF12, TCF21, TCF4, TCF7, TCF7L2, TEF, TFAP4, TFEB, TGIF1, TGIF2, TGIF2LX, TGIF2LY, THAP1, TLX2, TWIST1, UNCX, VAX1, VAX2, VENTX, VSX1, VSX2, ZBTB12, ZBTB18, ZBTB32, ZBTB6, ZEB1, ZFP57, ZKSCAN1, ZKSCAN5, ZNF184, ZNF189, ZNF213, ZNF263, ZNF274, ZNF317, ZNF341, ZNF35, ZNF354C, ZNF384, ZNF416, ZNF549, ZNF677, ZNF680, ZNF692, ZNF708, ZNF766, ZNF768, ZNF784, ZSCAN21
Column: Supplemental_Tables.xlsx-Supplemental_Table_S4-Unnamed_6

Paper: PMC12863056
